Paper: PMC5824614
Gene lists read by software from the paper's tables and supplementary files (Rummagene). Names were converted to human gene symbols, whatever the organism studied; row order is not kept.

Column: 12868_2018_405_MOESM4_ESM.docx-0-Gene
Caption: run for all primers used and efficiencies were all 100 ± 10% (Additional file **4**)  Additional file 4: Table S4. List of primers used for qRT-PCR. This table lists the primers used for the qRT-PCR studies
Genes (13): GAPDH, MCAM, P4HA2, CCL2, COL4A1, ICAM1, IL6, FN1, CSPG4, ACTA2, DES, PDGFRB, CEBPD
